Paper: PMC9647083
Gene lists read by software from the paper's tables and supplementary files (Rummagene). Names were converted to human gene symbols, whatever the organism studied; row order is not kept.

Column: fimmu-13-1028130.nxml--Target_proteins
Caption: mechanism in beta cell are modified by PTMs triggered by beta cell stress ( **Table 1**)  Potential immunometabolic biomarkers in type 1 diabetesGLUT1SGLT2GKPFKFB3EnolasePKPDHPCPDIA1/P4HbGRP78InsulinGAD65IGRPIAPPIA2
Genes (12): A4GALT, G6PC2, GAD2, GK, HSPA5, IAPP, PC, PDP1, PFKFB3, PTPRN, SLC2A1, SLC5A2
